Paper: PMC9561721 (part 2 of 4)
Source: Rummagene, which extracts columns of genes from supplementary tables. Genes are given as human symbols even where the study used another organism, and not in the table's order.

Column: 41598_2022_22179_MOESM2_ESM.xlsx-genes_AD_portraits-NRN1
Caption: The top **1**  Supplementary Information 1
Genes (998): AAGAB, ABCC12, ABRACL, ACAD9, ACO2, ACOT4, ACOT7, ACP1, ACP2, ACSL4, ACSL6, ACTB, ACTG1, ACTN2, ACTR10, ACTR3B, ADAM11, ADAM23, ADCK2, ADCY1, ADCYAP1, ADD2, ADGRB2, ADGRL1, AGAP2, AIG1, AKAP11, AKAP6, ALDOA, ALKBH6, ANAPC15, ANK3, ANKRD39, ANKS1B, ANO3, ANXA7, AP2M1, AP2S1, AP3B2, AP3M2, AP3S1, APBA2, APBB3, APEH, APEX1, APLP1, APLP2, APOO, ARF3, ARF5, ARHGAP20, ARHGDIG, ARHGEF9, ARL6IP1, ARMC9, ARMCX4, ARMCX5, ARPC2, ARPC5L, ARPP21, ARV1, ASMTL, ASNS, ASPHD1, ASTN1, ATCAY, ATG7, ATL1, ATP1B1, ATP2A2, ATP2B1, ATP2B2, ATP2B3, ATP5F1A, ATP5F1B, ATP5F1C, ATP5F1D, ATP5IF1, ATP5MC1, ATP5MC3, ATP5MG, ATP5MJ, ATP5PB, ATP5PD, ATP6AP1, ATP6AP2, ATP6V0D1, ATP6V0E2, ATP6V1A, ATP6V1B2, ATP6V1D, ATP6V1E1, ATP6V1G2, ATP6V1H, ATP8A2, ATP9A, ATPAF1, ATRN, ATRNL1, ATXN10, B3GALT6, B4GALT6, B9D1, BABAM1, BABAM2, BASP1, BBS7, BCAP29, BCAS2, BCL11A, BDH1, BDNF, BEND5, BEX1, BEX2, BEX3, BEX4, BEX5, BFSP1, BMERB1, BNIP3, BOLA3, BRF2, BRINP2, BRSK2, BTBD10, BZW2, C12orf43, C12orf76, C14orf132, C17orf58, C1QTNF4, C1orf115, C2CD2L, C2orf80, C5orf22, CA10, CA11, CACNA1C, CACNB1, CACNG1, CACNG3, CADPS, CALM3, CALY, CAMK4, CAMKK2, CAMLG, CAPNS1, CAPRIN2, CARTPT, CBLN4, CBX6, CCDC184, CCDC85A, CCKBR, CCND2, CCNH, CD200, CD2BP2, CD47, CD99L2, CDC123, CDC42, CDH13, CDH8, CDK5, CDK5R2, CDK7, CELF2, CELF4, CELF5, CEP15, CEP41, CFAP263, CFL1, CGREF1, CHAF1B, CHCHD2, CHCHD6, CHCHD7, CHGB, CHML, CHMP4B, CHP1, CHRM1, CHRNB2, CIAPIN1, CIRBP, CISD1, CITED1, CKMT1A, CLIP3, CLTA, CLTC, CMAS, CMSS1, CNKSR2, CNRIP1, CNTNAP2, CNTNAP5, COA7, COG1, COG8, COPG1, COPS3, COPS4, COPS7A, COPS8, CORO2A, CORT, COX4I1, COX5B, COX6B1, COX7A2, COX7B, COXFA4, CPLX1, CPT1C, CREG2, CRH, CRMP1, CRY2, CRYM, CSMD1, CSNK2A1, CSNK2B, CTNNBIP1, CUL2, CX3CL1, CYC1, CYCS, CYFIP2, CYP26B1, CYRIA, CYTH2, DCLK1, DCTN1, DCTPP1, DDA1, DDT, DDX1, DDX10, DDX25, DENR, DGKI, DGUOK, DHDDS, DHPS, DHRS11, DHX36, DIRAS2, DLAT, DLD, DLG3, DLGAP1, DLX1, DMXL2, DNAJC18, DNAJC19, DNM1, DNM1L, DNM3, DOP1A, DPH2, DPP10, DPP6, DSTN, DTD1, DUSP28, DUSP4, DUSP6, DYNC1H1, DYNC1I1, DYNC1LI1, DYNC2LI1, DZIP3, EAF1, EBNA1BP2, EDF1, EEF1A2, EEF1E1, EFR3B, EHD3, EID1, EID2, EID2B, EIF2B3, EIF3K, EIF4A2, EIF4E, EIF4H, EIPR1, ELAPOR1, ELAVL4, ELMO1, ELOC, EMC1, EMC3, EMC4, EMC9, ENC1, ENO2, ENOPH1, ENSA, ENTPD6, EOLA1, EPB41L3, EPHA4, EPHA5, EPM2AIP1, ERH, ERICH3, ERLEC1, EXOC6, EXOSC5, FABP3, FAHD1, FAIM2, FAM131A, FAM162A, FAM234B, FAM241B, FAM3C, FAR2, FARSA, FARSB, FAXC, FBLN7, FBXL2, FBXW7, FEZ1, FGF12, FGF13, FGF14, FH, FHIP1B, FHL2, FIBP, FIG4, FKBP1B, FKBP3, FNDC4, FNDC5, FOXRED1, FOXRED2, FRMPD4, FSD1, FXYD7, GABARAPL1, GABBR2, GABRA1, GABRA2, GABRB3, GABRG2, GAD1, GAD2, GALNT17, GAP43, GAPDH, GARNL3, GARS1, GAS7, GDAP1, GDI1, GET1, GGCT, GLOD4, GLRB, GNAO1, GNAS, GNB5, GNG3, GOLGA8A, GOLT1A, GOT1, GOT2, GPATCH2, GPATCH4, GPHN, GPI, GPM6A, GPR158, GPR22, GPRASP1, GRIA1, GRIA2, GRIA3, GRIK1, GRIK2, GRIN2A, GRIPAP1, GSKIP, GSTA4, HABP4, HAGH, HAPLN1, HCCS, HCN1, HECTD2, HECW2, HIGD1A, HIVEP2, HMOX2, HNRNPD, HOMER1, HOOK1, HOPX, HPCA, HPRT1, HRAS, HSD11B1L, HSPA12A, HSPB3, HTR2A, IARS1, ICA1, IDS, IGF1, IMMT, IMP4, INA, INPP4A, ISCA1, ITFG1, JAZF1, JPT1, KALRN, KCNAB1, KCNAB2, KCNB2, KCNC2, KCNF1, KCNIP1, KCNIP3, KCNIP4, KCNK1, KCNQ3, KCNV1, KCTD13, KIAA0513, KIFAP3, KIFC2, KLC1, KLHDC9, KLHL35, KLHL42, KPNA2, KRT222, KYAT3, LAGE3, LAMB1, LANCL2, LARGE1, LCLAT1, LCMT1, LDB2, LDHA, LETMD1, LGALS8, LGALSL, LIN7B, LINGO1, LMBR1, LMBRD2, LNPK, LRPPRC, LRRC20, LRRC49, LRRC7, LRRC73, LRRC8B, LRRTM1, LRTM2, LSM4, LYRM7, LZTS1, MACROH2A1, MAD2L1BP, MAGED1, MAGEH1, MAK16, MAL2, MANBAL, MANEAL, MANSC1, MAP2, MAPK8IP3, MAPK9, MARCHF4, MARK1, MAST3, MBTPS2, MCAT, MCTS1, MDH2, ME3, MEAF6, MECR, MED31, MEF2D, MEIS3, MET, MFSD6, MGST3, MICAL2, MIGA1, MINDY3, MKKS, MLF2, MLIP, MLLT11, MOAP1, MORN4, MPC2, MPND, MPPED1, MPPED2, MRPL1, MRPL15, MRPL2, MRPL30, MRPL37, MRPL55, MRPS18A, MRPS21, MRPS22, MRPS23, MRPS25, MRPS30, MRPS35, MRTO4, MSTO1, MTCH2, MTX2, MYCBP2, MYG1, MYL12B, MYT1L, NAA20, NAP1L2, NAP1L3, NAP1L5, NAPA, NARS1, NAV3, NCALD, NDEL1, NDRG4, NDUFA10, NDUFA5, NDUFA6, NDUFA7, NDUFA9, NDUFAB1, NDUFB5, NDUFB8, NDUFS3, NDUFV1, NDUFV2, NECAP1, NEDD8, NEFL, NEFM, NEGR1, NETO2, NEU1, NEUROD6, NFS1, NGEF, NHP2, NIPSNAP1, NLK, NME1, NMNAT2, NOL4, NOVA1, NPM2, NPTN, NPTX1, NPTX2, NPTXR, NREP, NRG1, NRIP3, NRSN1, NRSN2, NRXN1, NRXN3, NSF, NSG2, NT5C3B, NTPCR, NUDT2, NUP93, NXPH1, OAZ1, OCIAD1, OCIAD2, OGFOD1, OLA1, OLFM1, OLFM3, OPA1, OPCML, OPN3, ORC3, OSBPL10, OXCT1, OXR1, PACSIN1, PAFAH1B1, PAK1, PAK3, PARL, PARM1, PCDH8, PCLO, PCMT1, PCNX2, PCSK1, PCYOX1L, PDCD2, PDE2A, PDHA1, PDHB, PDP1, PDPK1, PEX11B, PEX16, PEX19, PFDN1, PFKM, PFN2, PGAM1, PGM2L1, PHB2, PHF14, PHF24, PIAS2, PIN1, PITPNA, PJA2, PLAA, PLAAT1, PLCB1, PLD3, PLEKHB2, PLK2, PLPPR5, PNKD, PNMA1, PNOC, POLDIP2, POLR2K, POLR3C, POLR3F, POMP, POP4, PPCS, PPEF1, PPFIA2, PPM1H, PPME1, PPP1R11, PPP1R14C, PPP1R2, PPP1R7, PPP2CA, PPP2R1A, PPP2R2B, PPP2R2C, PPP3CA, PPP3CB, PRKACB, PRKAG1, PRKAR1A, PRKCB, PRKCZ, PRMT6, PRMT8, PRNP, PSEN2, PSMA5, PSMB2, PSMB4, PSMB7, PSMC1, PSMC3, PSMD1, PSMD12, PSMD14, PSMD4, PSMD8, PSMG1, PSMG3, PTGES2, PTK2B, PTP4A1, PTPN3, PTPRN, PTPRN2, PTPRR, QPCT, QTMAN, R3HDM1, RAB1A, RAB2A, RAB3B, RAB40C, RAB6A, RABEPK, RAD51C, RAN, RANBP1, RAP1GDS1, RASAL2, RASGRF1, RASGRP1, RASL10A, RBFOX1, RBFOX2, RBM3, RCAN2, REEP1, RFK, RGS4, RGS7, RGS7BP, RIIAD1, RIMBP2, RIMS1, RIPOR1, RITA1, RNF112, RNF187, RNFT2, RNMT, RNPS1, ROBO2, RPH3A, RPL15, RPP40, RRAGB, RTCA, RTF1, RTL8C, RTN1, RTN3, RTN4, RTN4IP1, RUNDC1, RUNDC3A, SAMM50, SARS1, SCG2, SCG3, SCG5, SCN2A, SCN2B, SCN3B, SCN8A, SCOC, SCRN3, SDHB, SEC61A2, SEC61G, SEH1L, SELENOH, SEPTIN6, SERF1B, SERINC3, SERPINB8, SERPINI1, SEZ6, SEZ6L, SEZ6L2, SGIP1, SGSM1, SHANK2, SKIC8, SKP1, SLC10A4, SLC16A14, SLC17A7, SLC20A1, SLC25A14, SLC25A22, SLC25A27, SLC25A3, SLC25A32, SLC25A4, SLC25A44, SLC25A5, SLC27A4, SLC30A3, SLC30A9, SLC32A1, SLC35B1, SLC39A10, SLC39A3, SLC41A3, SLC4A1AP, SLC4A8, SLC60A1, SLC6A1, SLC6A17, SLC8A1, SLC8A2, SLC9A6, SLIRP, SLIT3, SMAP2, SMARCA2, SMARCA4, SMIM10L2B, SMIM29, SMYD2, SNAP25, SNAPC5, SNCA, SNRNP25, SNRPA1, SNRPD1, SNU13, SNX10, SORCS3, SPAG7, SPATA7, SPCS1, SPRN, SPRY4, SPRYD3, SPRYD7, SRD5A1, SRM, SRSF8, SST, SSTR1, ST6GAL2, ST6GALNAC5, ST8SIA5, STAT1, STAT4, STMN1, STMN2, STMN3, STOML1, STX12, STX1A, STXBP1, STXBP5L, STYK1, SUB1, SUCLA2, SUMF2, SUMO1, SURF2, SV2A, SV2B, SVOP, SYN1, SYN2, SYNCRIP, SYNGR3, SYNJ1, SYP, SYT1, SYT11, SYT13, SYT5, TAC1, TAFA1, TAGLN3, TARBP1, TASP1, TBC1D7, TBC1D9, TCEA2, TCEAL2, TCEAL4, TCEAL5, TCEAL7, TCERG1, TCERG1L, TCF25, TERF2IP, THOC7, THYN1, TIMM23, TIMM50, TIMM8B, TIPRL, TLN2, TM2D2, TM7SF2, TMEM121B, TMEM141, TMEM14A, TMEM14B, TMEM163, TMEM169, TMEM17, TMEM178A, TMEM208, TMEM59L, TMEM70, TOLLIP, TOMM20, TOMM22, TOMM70, TOR1A, TOX, TPGS2, TPI1, TRAPPC13, TRAPPC2L, TRAPPC6B, TRIM36, TRIM37, TRIM9, TRO, TRUB2, TSFM, TSNAX, TSPAN5, TSPAN7, TSPYL5, TSR2, TTPAL, TUBA4A, TUBB, TUBB2A, TUBB3, TUBB4B, TUBG2, TUSC2, TUSC3, TXN, TXNDC9, TXNL4A, UBAP2L, UBE2E3, UBE2N, UBE2T, UBE2V1, UBE2V2, UBE2W, UBL5, UBLCP1, UBQLN2, UCHL1, UCHL5, UNC13A, UQCRC1, UQCRC2, UQCRHL, UQCRQ, USP11, USP13, UTP11, UTP14A, VAMP2, VBP1, VDAC1, VDAC2, VEZT, VGF, VIP, VKORC1L1, VPS33B, VSNL1, VTA1, WASF1, WBP11, WDR54, WDR7, WDR77, WIF1, WNT10B, WSB2, XKR4, XTBD1, YARS1, YRDC, YWHAB, YWHAG, YWHAH, YWHAZ, ZCCHC17, ZDHHC23, ZMAT2, ZNF184, ZNF215, ZNF365, ZNF544, ZNHIT3, ZNRD2

Column: 41598_2022_22179_MOESM2_ESM.xlsx-genes_AD_portraits-ITPKB_2
Caption: The top **1**  Supplementary Information 1
Genes (993): A2ML1, ABCA1, ABCB7, ACACB, ACKR3, ACOT7, ACP1, ACSF2, ACSL4, ACSS3, ACTL6A, ACTN2, ACTR10, ADAM23, ADCYAP1, AEBP1, AFF1, AGFG2, AHNAK, AIFM3, AKAP6, AKR1C3, ALDOA, ALKBH6, ANAPC16, ANGPT1, ANK3, ANKRD39, ANKRD40, ANP32B, ANTXR1, ANTXR2, ANXA6, AP2M1, AP4S1, APLNR, AQP4, ARAP1, ARF3, ARHGAP17, ARHGAP5, ARHGDIG, ARHGEF1, ARHGEF10, ARHGEF10L, ARHGEF6, ARHGEF9, ARMC3, ARMCX4, ARMCX5, ARPC2, ARPC5L, ARPP21, ARV1, ASCL1, ASPHD1, ASXL1, ASXL2, ATCAY, ATG16L2, ATG7, ATL1, ATP11C, ATP2A2, ATP2B1, ATP2B2, ATP2C1, ATP5F1B, ATP5F1C, ATP5IF1, ATP5MC1, ATP5MG, ATP5MJ, ATP5PB, ATP5PD, ATP6V0D1, ATP6V0E1, ATP6V0E2, ATP6V1A, ATP6V1B2, ATP6V1D, ATP6V1E1, ATP6V1G2, ATP6V1H, ATP8A2, B4GALT4, BABAM1, BABAM2, BACE2, BAZ1A, BCAS2, BCL11A, BCL2, BCL6, BDH2, BDNF, BEX1, BEX2, BEX3, BEX4, BEX5, BFSP1, BGN, BMERB1, BMP2K, BMPR1A, BMPR1B, BNIP3, BOC, BPNT2, BPTF, BRD9, BRWD1, BTBD10, BTBD7, BTD, BZW2, C1QTNF5, C1S, C4A, C4B, C5orf22, CA10, CAB39L, CACNB1, CALD1, CALM3, CALML4, CALY, CAMK4, CAMKK2, CAMLG, CAPN2, CAPS, CARD6, CARHSP1, CASP6, CAVIN1, CBLN4, CBX6, CCDC102A, CCDC184, CCDC43, CCKBR, CCND2, CD2BP2, CD44, CD47, CD99, CDC123, CDC14A, CDC42EP4, CDH13, CDH23, CDH26, CDIP1, CDK16, CDK2, CDK2AP1, CDK5R2, CDKN2D, CEP15, CERS1, CFI, CFLAR, CHCHD2, CHCHD6, CHDH, CHGB, CHKB, CHMP4B, CHP1, CHPT1, CHRM1, CHST6, CIAPIN1, CIRBP, CISD1, CKS1B, CLDN15, CLK3, CLTA, CLTC, CMAS, CMTM3, CNRIP1, CNTNAP2, COG8, COLEC12, COLGALT1, COPS7A, COPS8, COX6B1, CPT1C, CRB2, CREG2, CRH, CRTAP, CRYM, CSRNP1, CSRP1, CTBP2, CTDSP2, CTSH, CXCR4, CYCS, DBI, DCLK1, DCLRE1C, DDAH2, DDB2, DDIT4L, DDR2, DDX10, DDX25, DDX39A, DENR, DGKI, DGUOK, DHDDS, DHRS11, DHX36, DIRAS2, DLAT, DLEC1, DMAC1, DNAJA4, DNAJC1, DNAJC12, DNAJC19, DNM1L, DOCK6, DOK1, DOP1A, DPH2, DPP6, DPYSL3, DSTN, DTD1, DTNA, DYNC1I1, EAF1, ECM2, EEF1D, EFR3B, EID2, EIF4A2, EIF4H, EIPR1, ELF1, ELMO1, ELOC, ELOVL5, EMC1, EMC4, EMC9, EMP1, EMP3, EMX2, ENAH, ENC1, ENTPD2, ENTPD6, EOLA1, EPCIP, EPHA4, EPHB4, ERBIN, ERLEC1, ERMAP, EXOC6, EZR, FABP3, FAM107A, FAM131A, FAM162A, FAM181B, FAM234B, FAM89A, FANCC, FARSB, FBXO8, FBXW7, FCGRT, FGF12, FGFR1, FGFRL1, FGR, FH, FIBP, FNDC5, FOXC1, FOXD1, FOXJ1, FOXO1, FOXO4, FXR1, FXYD5, FYCO1, FYN, FZD7, GAB1, GABARAPL1, GABBR2, GABRA1, GABRB3, GABRG2, GAD1, GAD2, GALM, GALNT15, GAP43, GAPDH, GAREM2, GDAP1, GDF11, GEM, GET1, GFAP, GFM1, GGCT, GJA1, GLI2, GLIS3, GLRB, GMPR, GNA13, GNG12, GNG3, GNRH1, GOLIM4, GOLT1A, GOT1, GOT2, GPATCH2, GPC4, GPHN, GPI, GPR158, GPR4, GPRASP1, GPRASP2, GRAMD2B, GRIK1, GRIK2, GSDMD, GSTA4, H2AZ2, HAGH, HBP1, HDGF, HEBP2, HECTD2, HEXD, HEY2, HIF3A, HIGD1A, HIP1R, HIPK2, HIVEP2, HLA-DRB4, HMBOX1, HMOX2, HOMER3, HOPX, HPRT1, HS1BP3, HSD17B7, HSPA12A, HSPA2, HSPB2, HSPB3, HSPB8, HVCN1, IARS1, ICA1, ICAM5, ID3, ID4, IDS, IGDCC4, IKBKB, IL13RA1, IL15, IL17RB, ILK, IMMT, IMP4, INA, INHBB, INPPL1, IQGAP1, IRF2BP2, IRF7, ISYNA1, ITFG1, ITGA10, ITGB1, ITGB4, ITGB5, ITPA, ITPRID2, ITPRIPL2, ITSN1, JAZF1, JDP2, JPT1, KANK2, KAT6A, KCNE4, KCNF1, KCNJ10, KCNN3, KDSR, KHNYN, KIAA0513, KIAA0930, KIAA1958, KIF1C, KLC1, KLF15, KLF2, KLHL35, KRT222, KTN1, LAMB2, LAMP2, LANCL2, LARGE1, LCAT, LCLAT1, LDLRAD4, LEF1, LETMD1, LIN7B, LMBR1, LNPK, LONRF3, LPP, LRATD2, LRP10, LRP4, LRPPRC, LRRC1, LRRC32, LRRC49, LRRC73, LRRC8B, LRRTM1, LSM14A, LSM4, LTBP3, LYG1, MAF, MAFF, MAGED1, MAK16, MAL2, MANBAL, MAP1B, MAP2K1, MAP3K20, MAP3K3, MAP3K5, MAPK8IP3, MAPK9, MAPKAPK2, MAPRE1, MARCHF4, MCM3, MCTS1, MDH2, ME3, MEAF6, MECR, MED31, MEIS3, MFSD6, MGST3, MICA, MICALL2, MIER1, MKLN1, MKNK2, MLF2, MLIP, MOAP1, MOB3B, MOB3C, MORC4, MPPED2, MPST, MPZL2, MRPL15, MRPL30, MRPL37, MRPS21, MRPS25, MRPS35, MS4A14, MSI2, MSR1, MSRB3, MSX1, MT1E, MT1F, MT1G, MT1H, MT2A, MTCH2, MTMR3, MTSS2, MUC1, MYL12B, MYL3, MYT1L, NAA20, NACC2, NADK2, NAP1L5, NAPA, NAV3, NBPF1, NCALD, NDE1, NDEL1, NDRG4, NDUFA5, NDUFA6, NDUFA7, NDUFA9, NDUFB5, NDUFV1, NEBL, NEFM, NES, NEU1, NEUROD6, NFIA, NFIB, NFKBIA, NHP2, NINJ1, NIPBL, NLK, NMNAT2, NMT2, NOTCH2, NOTCH2NLA, NPFF, NPTXR, NREP, NRIP3, NRN1, NRSN1, NRXN3, NSG2, NUAK2, NUMA1, NUPR1, NWD1, NXN, NXPH1, OCIAD1, OCIAD2, ODAD3, OGFRL1, OLA1, OLFM1, OPA1, OPCML, OPN3, ORC3, ORC5, OSBPL11, OTOS, OXR1, PAFAH1B1, PAGR1, PAK1, PAK2, PALLD, PARD3, PAWR, PAX6, PBXIP1, PCBP2, PCNX2, PCSK1, PCYOX1L, PDCD6, PDGFRB, PDHB, PDLIM4, PDLIM5, PDPK1, PELI1, PEX11B, PFKFB3, PFKM, PFN2, PGAM1, PGRMC1, PHB2, PHF10, PHF19, PHF21A, PHF24, PHGDH, PHYHD1, PIDD1, PIEZO1, PILRA, PIN1, PITHD1, PLAA, PLCB1, PLCE1, PLD3, PLEKHA4, PLEKHA7, PLEKHB2, PLEKHO2, PLK2, PLPP1, PLSCR4, PLXDC2, PLXNB1, PNISR, PNMA1, POGLUT3, POLA1, POLD1, POLDIP2, POLR3F, POP4, POU3F2, PPARA, PPEF1, PPFIA1, PPFIA2, PPIC, PPM1H, PPP1R14B, PPP1R2, PPP1R7, PPP2R1A, PPP2R1B, PPP2R2B, PPP2R2C, PPP4R1, PRDM2, PRELP, PRKAG1, PRKCZ, PRKD3, PRKX, PRMT6, PRMT8, PRNP, PRP4K, PSMB2, PSMB7, PSMC1, PSMC3, PSMD12, PSMD8, PTAR1, PTP4A1, PTPN21, PTPN3, PTPRN, PTPRN2, PTTG1IP, PXN, QKI, R3HDM1, RAB29, RAB6A, RAD51C, RAMP1, RAN, RAP1GDS1, RAPGEF3, RARRES2, RASGRP1, RASL12, RASSF4, RASSF8, RBFOX1, RBFOX2, RBM3, RBM6, RCAN2, RELL1, REPS2, RESF1, RFTN2, RFX2, RFX4, RGL2, RGS4, RGS7, RGS7BP, RHBDD2, RHBDF2, RHOQ, RIMBP2, RIMKLB, RIMS1, RIN2, RNF130, RNF175, RNFT2, ROM1, RORA, RPH3A, RPL15, RPP40, RPS27L, RRAGB, RREB1, RTCA, RTN1, RTN3, RTN4, RUFY1, RUNDC1, RUNX3, RXRA, S100A4, S100A6, S1PR3, SAFB2, SALL2, SAMM50, SAP30L, SARS1, SASH1, SCAF11, SCARA3, SCG2, SCG3, SCG5, SCN3B, SCN8A, SCOC, SCRIB, SEC61A2, SEH1L, SELENOH, SELENOP, SEPHS1, SEPTIN8, SERF1B, SERINC3, SERPINB6, SERPINB8, SERPINF1, SEZ6L, SEZ6L2, SGIP1, SH2D5, SHROOM1, SIPA1, SLC16A14, SLC16A9, SLC20A1, SLC25A18, SLC25A22, SLC25A29, SLC25A3, SLC25A4, SLC25A44, SLC25A5, SLC26A6, SLC30A3, SLC30A9, SLC35B1, SLC38A2, SLC39A1, SLC39A10, SLC43A3, SLC4A11, SLC4A1AP, SLC5A3, SLC60A1, SLC6A12, SLC7A2, SLC8A1, SLC8A2, SLC9A9, SMAD2, SMAD4, SMAP2, SMARCA4, SMARCC1, SMC3, SMO, SMOX, SNAP25, SNAPC5, SNCA, SNRNP48, SNX10, SNX33, SORBS1, SOWAHC, SOX13, SOX2, SOX9, SP1, SPACA6, SPAG9, SPARC, SPART, SPATA13, SPCS1, SPEN, SPG21, SPOP, SPRY4, SPRYD7, SPTSSA, SRD5A1, SREK1, SRGAP1, SRPRB, SRRM2, SSH3, SSPN, SST, SSTR1, ST6GALNAC3, ST6GALNAC5, ST8SIA5, STAG1, STAG2, STARD7, STEAP3, STMN2, STX12, STX1A, STX2, SUB1, SUN2, SURF2, SV2B, SVOP, SWAP70, SYN2, SYNE2, SYNGR2, SYNJ1, SYNM, SYT1, SYT11, SYTL4, TAGLN3, TARBP1, TBC1D2B, TBC1D7, TBC1D9, TBL1X, TCEAL4, TCEAL5, TCEAL7, TCF3, TCF7L1, TCIRG1, TCL1B, TEAD1, TEAD2, TERF2IP, TGFBR3, TGIF1, THYN1, TIMM50, TIPRL, TLN2, TM2D2, TMEM121B, TMEM14B, TMEM203, TMEM47, TMEM59L, TMT1A, TMX4, TNFRSF10B, TNFRSF10D, TNFRSF11B, TNPO1, TNS1, TNS3, TNXB, TOB2, TOLLIP, TOMM20, TOMM22, TOMM70, TOR1A, TP53INP1, TPD52, TPD52L1, TPGS2, TPI1, TRABD, TRAPPC2L, TRAPPC6B, TRIM36, TRIM47, TRIM56, TRIOBP, TRIP10, TSPAN5, TSPAN7, TSPO, TSPYL5, TSR2, TTC38, TTPAL, TUBB, TUBB2A, TUBB3, TUBB4B, TUBG2, TXNDC9, TXNL4A, UBE2N, UBE2T, UBE2V1, UBE2V2, UBE2W, UBLCP1, UCHL1, UCHL5, UGP2, UNC13A, UQCRC2, USP11, UTP14A, UXT, VAMP2, VAT1, VBP1, VCAN, VDAC1, VDAC2, VEZF1, VEZT, VGF, VIP, VKORC1L1, VPS13C, VTA1, WBP11, WDR6, WDR7, WEE1, WFS1, WSB2, WTAP, WWC1, WWC3, WWTR1, YAP1, YARS1, YES1, YTHDC2, YWHAB, YWHAH, YWHAZ, ZBTB20, ZBTB40, ZCCHC17, ZCCHC24, ZCCHC8, ZDHHC2, ZDHHC23, ZFHX3, ZFP36L1, ZFP36L2, ZMAT2, ZNF217, ZNF365, ZNF395, ZNF397, ZNF438, ZNF511, ZNF621, ZNF652, ZNHIT3, ZNRD2

Column: 41598_2022_22179_MOESM2_ESM.xlsx-genes_AD_portraits-ITPKB_3
Caption: The top **1**  Supplementary Information 1
Genes (987): A2ML1, A4GALT, AATF, ABCA1, ABCB7, ABCC4, ACACB, ACADVL, ACKR3, ACOX2, ACSBG1, ACSF2, ACSS1, ACSS3, ACTL6A, ADAM33, ADAMTS1, ADCY8, ADGRA3, AEBP1, AFF1, AGFG2, AGO3, AHCYL1, AHNAK, AIFM3, AK1, AKR1C1, AKR1C3, ALPG, AMER2, ANAPC16, ANG, ANGPT1, ANGPT2, ANKHD1, ANKRD13D, ANKRD35, ANKRD40, ANLN, ANO6, ANP32B, ANTXR1, ANTXR2, AP3M1, APLNR, AQP1, AQP4, ARAF, ARAP1, ARHGAP17, ARHGAP42, ARHGAP5, ARHGEF1, ARHGEF10, ARHGEF10L, ARHGEF40, ARHGEF6, ARL17B, ARL6IP6, ARMC3, ARRB1, ARRDC4, ASCL1, ASXL1, ASXL2, ATF3, ATG16L2, ATL3, ATM, ATOH8, ATP10A, ATP11C, ATP6V0E1, AUTS2, AXL, B4GALT1, B4GALT4, BACE2, BAG3, BANP, BAZ1A, BBX, BCAN, BCKDHB, BCL2, BCL3, BCL6, BDH2, BGN, BHLHE41, BHMT2, BMP2K, BMPR1A, BMPR1B, BNC2, BOC, BPTF, BRD10, BRD7, BTBD7, BTD, BTG1, C19orf18, C1QC, C1QTNF5, C1S, C1orf162, C20orf141, C2CD2, C4A, C4B, CAB39L, CADM1, CALCOCO2, CALD1, CALML4, CAPG, CAPN2, CAPS, CARD6, CARHSP1, CASC3, CASP6, CASP7, CASZ1, CAVIN1, CBFA2T2, CBFB, CBLB, CBS, CCDC102A, CCDC190, CCDC50, CCDC69, CCDC93, CCNG1, CCNL1, CD163, CD302, CD44, CD59, CD99, CDA, CDC14A, CDC42EP4, CDH23, CDH26, CDIP1, CDK2, CDK2AP1, CDK5RAP2, CEP104, CEP112, CEP152, CEP350, CERS1, CFAP53, CFAP91, CFI, CFLAR, CGN, CGNL1, CHDH, CHKB, CHPT1, CHST14, CHST6, CHSY1, CKS1B, CLDN15, CLDN5, CLEC2B, CLIC1, CLK1, CLK3, CLU, CMTM3, CMTM7, CNIH4, CNKSR3, CNN3, CNTLN, CNTRL, COBL, COL18A1, COL27A1, COL8A2, COLEC12, COLGALT1, CPM, CPNE1, CPQ, CPT1B, CRB1, CRB2, CRLS1, CRTAP, CSRNP1, CSRP1, CTBP2, CTDSP2, CTNNB1, CTNS, CTSH, CUL4A, CXCR4, DBI, DCAF12, DCAF8, DCLRE1C, DDAH2, DDB2, DDIT4, DDIT4L, DDR1, DDR2, DDX17, DDX39A, DENND4C, DHRS3, DIAPH3, DLC1, DLEC1, DLL1, DLL4, DNAJC1, DNALI1, DNHD1, DOCK1, DOCK5, DOCK6, DOK1, DOK3, DPYSL3, DRC11, DSE, DTNA, DYNLT1, EBI3, ECE1, ECHDC2, ECM2, EEF1AKMT3, EEF1D, EFCAB14, EFEMP1, EFEMP2, EFNA4, EGFR, EHMT1, EIF3B, ELF1, ELF4, ELL3, ELOVL5, EMP1, EMP3, EMX2, ENAH, ENTPD2, EPCIP, EPHB4, EPOR, ERBB3, ERBIN, ERMAP, EVA1B, EYA2, EZR, FAAP20, FAM107A, FAM167B, FAM181B, FAM89A, FANCB, FANCC, FANCE, FAT1, FBL, FBLN1, FBXL7, FBXO2, FBXO32, FBXO8, FCGRT, FGFR1, FGFRL1, FGL2, FGR, FKBP5, FMNL2, FMO4, FOS, FOXC1, FOXD1, FOXJ1, FOXN3, FOXO1, FOXO4, FOXP1, FRYL, FXR1, FXYD5, FYCO1, FYN, FZD1, FZD7, FZD9, G3BP1, GAB1, GABRE, GALM, GALNT15, GALNT6, GAREM2, GDF11, GDF15, GDPD3, GEM, GFAP, GIMAP8, GJA1, GKAP1, GLI1, GLI2, GLIS3, GLTP, GMPR, GNA13, GNG12, GNRH1, GOLIM4, GOLM1, GPC4, GPER1, GPM6B, GPR146, GPR183, GPR4, GPRC5B, GRAMD2B, GSDMD, GSN, GXYLT1, GYPC, H2AJ, H2AZ2, H2BC5, HBP1, HDAC1, HDAC7, HDGF, HEBP1, HEBP2, HES1, HEXD, HEY2, HEYL, HIF3A, HIP1R, HIPK2, HLA-DRA, HLA-DRB4, HMBOX1, HMG20B, HMGN5, HNMT, HOMER3, HS1BP3, HSD11B2, HSD17B1, HSD17B7, HSDL2, HSPA2, HSPB2, HSPB8, HVCN1, HYI, ID3, ID4, IER3, IFI27L2, IGDCC4, IGF1R, IGF2BP2, IGFBP5, IKBKB, IL13RA1, IL15, IL17RB, IL3RA, IL4R, ILK, INHBB, INPP5D, INPPL1, IQGAP1, IRF2BP2, IRF7, ISYNA1, ITGA10, ITGA2B, ITGB1, ITGB4, ITGB5, ITGB8, ITPRID2, ITPRIPL2, ITSN1, JDP2, JPT2, KANK1, KANK2, KANSL1L, KAT6A, KCNE4, KCNJ10, KCNN3, KCNQ1, KDSR, KHNYN, KIAA0930, KIAA1755, KIAA1958, KIF1C, KIF5B, KIF7, KLF15, KLF2, KLF4, KLF6, KLHL21, KLHL24, KMT2C, KTN1, LAMB2, LAMP2, LBR, LCA5, LCAT, LDLRAD3, LDLRAP1, LEAP2, LEF1, LIFR, LILRA2, LONRF3, LPAR4, LPP, LRATD2, LRCH4, LRIG1, LRP10, LRP4, LRRC1, LRRC32, LSM14A, LSS, LTBP1, LTBP3, LYG1, LZTS2, MACF1, MAF, MAFF, MAML1, MAP3K20, MAP3K3, MAP3K5, MAP3K8, MAP4K4, MAP4K5, MAPKAPK2, MAPRE1, MARCHF3, MAT2A, MAVS, MAX, MCM3, MCM7, MECOM, MED13, MEGF10, MERTK, MEX3A, MFNG, MICA, MICALL2, MID1IP1, MIER1, MINDY2, MKLN1, MKNK2, MLKL, MOB1A, MOB3B, MOB3C, MORC4, MPST, MPZL2, MRPS5, MS4A14, MS4A6A, MS4A7, MSH6, MSI2, MSN, MSR1, MSRB3, MSX1, MT1E, MT1F, MT1G, MT1H, MT1M, MT1X, MT2A, MTMR3, MTSS2, MTUS1, MUC1, MXI1, MYBPC1, MYL3, MYO10, MYOT, NACC2, NADK2, NASP, NAV2, NBPF1, NBPF11, NDE1, NEBL, NECAP2, NECTIN2, NEDD4, NEK1, NEK11, NEK7, NEK9, NEO1, NES, NFATC3, NFE2, NFIA, NFIB, NFKBIA, NHLRC2, NIBAN2, NINJ1, NIPBL, NOTCH1, NOTCH2, NOTCH2NLA, NPAS3, NPC1, NPC2, NPFF, NPL, NUAK2, NUBP1, NUMA1, NUPR1, NWD1, NXN, ODAD3, OGFRL1, OPLAH, ORAI1, OSBPL11, OSBPL2, OTOS, P4HA2, PADI2, PAGR1, PAK2, PALLD, PARD3, PARP10, PARVG, PAWR, PAX6, PBX3, PBXIP1, PCBP2, PCDHB4, PDGFRB, PDLIM4, PDLIM5, PELI1, PELI2, PER1, PEX11A, PFKFB3, PGAM2, PGCKA1, PGF, PHB1, PHF10, PHF19, PHF21A, PHGDH, PHKA1, PHKG1, PHYHD1, PI16, PIDD1, PIEZO1, PIK3CG, PILRA, PLBD1, PLCB3, PLCE1, PLCG1, PLEC, PLEKHA4, PLEKHA7, PLEKHF1, PLEKHH3, PLEKHO2, PLIN2, PLOD1, PLOD2, PLPP1, PLSCR4, PLTP, PLXDC2, PLXNB1, PLXNB2, PM20D2, PMAIP1, PNISR, PNRC2, POGLUT3, POGZ, POLA1, POLD1, POU3F2, POU5F1B, PPARA, PPFIA1, PPFIBP2, PPIC, PPM1A, PPP1R14B, PPP1R18, PPP2R1B, PPP4R1, PRCP, PRELP, PREX1, PRKD2, PRKD3, PRKX, PRMT2, PRP4K, PSD2, PTAR1, PTBP1, PTMA, PTPN21, PTPRC, PTTG1IP, PXDC1, PXN, PYROXD2, QKI, RAB13, RAB20, RAB23, RAB29, RAF1, RAI14, RAMP1, RANBP3L, RAPGEF3, RARRES2, RASAL3, RASGRP3, RASL12, RASSF4, RASSF8, RBBP4, RBBP6, RBM17, RBM33, RBM38, RBM47, RBM6, RBPJ, RBPMS, RELA, RELL1, RESF1, RFTN2, RFX2, RFX4, RGL2, RGL3, RGMA, RHBDF1, RHBDF2, RHOBTB3, RHOC, RHOJ, RHOQ, RIMKLB, RIN2, RIN3, RIPOR3, RNASE4, RNF130, RNF19A, RNF213, RO60, ROCK1, ROM1, RORA, RPS27L, RREB1, RUFY1, RUNX3, RXRA, S100A10, S100A4, S100A6, S1PR3, SAFB2, SALL2, SAP30L, SASH1, SAT1, SAV1, SBNO2, SCAF11, SCAF4, SCARA3, SCRIB, SDC2, SDC4, SEC14L4, SELENBP1, SELENOP, SEPHS1, SEPTIN8, SERPINA3, SERPINB6, SERTAD1, SERTAD3, SETDB2, SH3GLB1, SHMT1, SHROOM1, SIPA1, SIX5, SLC15A3, SLC16A4, SLC16A9, SLC18B1, SLC22A3, SLC25A18, SLC25A29, SLC26A6, SLC2A1, SLC38A2, SLC39A1, SLC39A11, SLC39A12, SLC43A3, SLC4A11, SLC5A3, SLC6A12, SLC6A16, SLC7A2, SLC7A7, SLC9A9, SLCO1A2, SLCO3A1, SLFN11, SLTM, SMAD2, SMAD4, SMAD5, SMAD9, SMARCC1, SMC3, SMG5, SMO, SMOX, SMTN, SNAP23, SNRNP48, SNTB1, SNX33, SOAT1, SON, SORBS1, SOS2, SOWAHC, SOX13, SOX2, SOX9, SP1, SPACA6, SPAG1, SPAG9, SPARC, SPART, SPATA13, SPECC1L, SPEN, SPG21, SPOP, SPP1, SPR, SPSB1, SPTSSA, SREK1, SRGAP1, SRGN, SRPX2, SRRM2, SRSF10, SRSF4, SSH3, SSPN, ST6GALNAC3, STAG1, STAG2, STARD7, STARD8, STAT3, STAT5A, STEAP3, STK3, STK38, STOM, STON2, STX11, STX2, SUN2, SWAP70, SYNE2, SYNGR2, SYNM, SYTL4, SZRD1, TAB2, TACC1, TAF3, TBC1D1, TBC1D14, TBC1D2B, TBC1D9B, TBL1X, TBX3, TBX6, TCEA1, TCEAL9, TCF3, TCF7L1, TCF7L2, TCIRG1, TCL1B, TCP11L2, TEAD1, TEAD2, TEP1, TES, TEX10, TGFB2, TGFBR3, TGIF1, TGIF2, TIMELESS, TIMP3, TJAP1, TJP2, TM9SF1, TMCO4, TMED10, TMED5, TMEM120A, TMEM150A, TMEM170A, TMEM216, TMEM47, TMT1A, TMT1B, TMX1, TNFRSF10B, TNFRSF10D, TNFRSF11B, TNFRSF12A, TNFRSF1A, TNIP2, TNPO1, TNS1, TNS3, TNXB, TOB1, TOB2, TOR1AIP1, TP53INP1, TPD52L1, TPP2, TRABD, TRAK1, TRIL, TRIM47, TRIM5, TRIM56, TRIM8, TRIOBP, TRIP10, TRIP6, TRPS1, TSPAN12, TSPAN6, TSPO, TTC31, TTC38, TTN, TUT7, TXNIP, TYROBP, UBR5, UBXN2A, UHRF1, UIMC1, USP3, USP34, UXT, VASP, VAT1, VCAN, VEZF1, VIM, VPS13C, WDFY2, WDR49, WDR6, WEE1, WFS1, WLS, WTAP, WWC1, WWC2, WWC3, WWTR1, YAP1, YBX3, YES1, ZBTB14, ZBTB20, ZBTB40, ZBTB5, ZC2HC1C, ZC3H10, ZCCHC24, ZCCHC8, ZDHHC2, ZFHX3, ZFP36L1, ZFP36L2, ZHX1, ZHX2, ZHX3, ZIC1, ZIC2, ZIC3, ZMIZ2, ZNF217, ZNF32, ZNF395, ZNF397, ZNF423, ZNF438, ZNF511, ZNF514, ZNF609, ZNF618, ZNF621, ZNF652, ZNF704
